Gene lists read by software from the paper's tables and supplementary files (Rummagene). Names were converted to human gene symbols, whatever the organism studied; row order is not kept.

Genes (16): ATM, BRCA1, BRCA2, BRIP1, CDH1, CDK4, MLH1, MSH2, MSH6, PALB2, PMS2, PTEN, RAD51C, RAD51D, STK11, TP53
Column: v1.xml-Table_3-Genes

Genes (21): ATM, BMPR1A, BRCA1, BRCA2, BRIP1, CDH1, CDK4, GREM1, MLH1, MSH2, MSH6, PALB2, PMS2, POLD1, POLE, PTEN, RAD51C, RAD51D, SMAD4, STK11, TP53
Column: v1.xml-Table_4-Genes

Paper: PMC6240422
